Gene lists read by software from the paper's tables and supplementary files (Rummagene). Names were converted to human gene symbols, whatever the organism studied; row order is not kept.

Genes (8): CTNNBL1, GCA, MVB12A, MYO15A, NNT, PEPD, WBP1L, XKR8
Column: 41467_2025_Article_64525.nxml-Table_3-Unnamed_2

Genes (1792): A2ML1, AAMDC, AAR2, ABCA3, ABCA5, ABCA8, ABCC12, ABCG4, ABHD17C, ABHD6, ABI3BP, ABITRAM, ABRACL, ABRAXAS2, ACACA, ACBD6, ACIN1, ACSL6, ACTR2, ACYP2, ADA2, ADAM11, ADAM22, ADAM23, ADAMTS7, ADCY1, ADCY4, ADCY9, ADCYAP1R1, ADD3, ADGRA1, ADGRD1, ADGRG2, ADIPOR2, ADRB1, AGPS, AHNAK2, AHSA1, AIF1L, AK4, AKAP19, AKAP9, AKR1C2, AKR7L, ALDH18A1, ALDH1A1, ALDH1A3, ALDH1B1, ALDH1L2, ALDH9A1, ALG8, ALKBH5, ALOXE3, AMER2, AMN1, ANAPC1, ANKRD23, ANKRD34C, ANKRD40, ANKRD42, ANKRD7, ANO3, ANO5, ANP32B, ANXA6, ANXA9, AP1S2, AP2A1, AP2M1, AP2S1, AP3D1, AP4B1, APLN, APOD, APOE, AQP1, ARAP2, ARG2, ARHGAP1, ARHGAP10, ARHGAP17, ARHGAP19, ARHGAP23, ARHGAP29, ARHGAP42, ARHGAP9, ARHGEF10L, ARHGEF15, ARHGEF17, ARID4A, ARK2N, ARL15, ARL4C, ARL4D, ARL6IP1, ARL8B, ARL9, ARSD, ARV1, ARVCF, ASCL1, ASF1A, ASPHD2, ASXL2, ATAD2B, ATF7, ATG4B, ATOX1, ATP13A2, ATP1B2, ATP2A2, ATP2B2, ATP2B3, ATP6V0A2, ATP6V1A, ATP6V1D, ATP6V1G2, ATRIP, ATRNL1, ATRX, ATXN7, AUNIP, AXIN2, AZI2, AZU1, B3GAT2, B4GALNT1, B4GALNT4, B4GALT6, BAD, BAG4, BAK1, BAX, BAZ1A, BBS10, BBS5, BBS9, BBX, BCAS1, BCAS3, BCAS4, BCAT1, BCHE, BCKDHB, BCL7A, BCL7C, BDH2, BEAN1, BEX2, BEX3, BLTP2, BLTP3A, BMERB1, BMP1, BMP8A, BMPR1A, BMS1, BORCS6, BRD7, BRICD5, BSDC1, BTF3, BTG1, C10orf90, C11orf65, C11orf68, C11orf87, C15orf62, C17orf114, C17orf58, C18orf54, C1orf115, C1orf74, C21orf91, C22orf39, C2CD3, C2orf76, C2orf80, C3orf80, C4orf50, C5orf22, C6orf136, C8orf82, C9orf72, CA10, CA2, CA7, CAB39L, CABP1, CACNA1E, CACNA1G, CACNA2D1, CACNB1, CACNB2, CACNB3, CACNG3, CACNG8, CADPS, CALB1, CALHM1, CALY, CAMK1G, CAMK2A, CAMKK2, CAMKV, CAMSAP2, CAMTA1, CAPN2, CARD8, CARM1, CASK, CASP10, CASP3, CAV2, CBFB, CBLN4, CBX2, CCAR1, CCDC102A, CCDC149, CCDC57, CCDC6, CCDC88B, CCDC97, CCNO, CCT6A, CCT8, CD151, CD2AP, CD47, CD83, CDA, CDC123, CDC14B, CDC42EP1, CDC73, CDCA7L, CDH10, CDH18, CDH23, CDH26, CDH3, CDK19, CDK20, CDK2AP1, CDK5R1, CDK5R2, CDK6, CDK7, CDKL2, CDKN2A, CDKN2B, CDKN2D, CDS1, CDV3, CDYL2, CELF3, CENPL, CEP120, CEP152, CEP19, CEP44, CEP97, CERK, CERS4, CERS6, CES4A, CFAP43, CFAP61, CFAP74, CFTR, CHAF1A, CHD7, CHGA, CHL1, CHLSN, CHMP1A, CHN1, CHP1, CHRAC1, CHRNB2, CHST10, CHST6, CHSY3, CHUK, CIB1, CIB2, CIDEA, CIPC, CISD1, CKAP4, CKMT1A, CKMT1B, CLDN9, CLDND1, CLMB, CLTC, CLUH, CLUL1, CLVS1, CMIP, CMTM4, CMTM5, CNEP1R1, CNGB1, CNIH3, CNKSR2, CNOT6, CNOT9, CNP, CNPY3, CNR1, CNST, CNTN4, CNTNAP1, CNTNAP2, COA3, COA4, COG2, COG5, COL19A1, COL23A1, COL6A2, COL7A1, COMMD5, COMMD8, COPS9, COQ10B, COQ3, CORO1B, CORO1C, CORO6, COX10, COX20, CPLX2, CPM, CPNE1, CPNE7, CPNE8, CPNE9, CPSF3, CPSF4, CRABP2, CRB2, CREB3, CREB5, CREG2, CRELD2, CRIP2, CRK, CRMP1, CROCC, CRTC1, CRY1, CRYM, CS, CSDE1, CSF1, CSPP1, CST3, CSTPP1, CTDSP1, CTNNBL1, CTPS1, CTXN3, CUEDC1, CUX2, CWF19L2, CYB561, CYB561D2, CYC1, CYFIP2, CYP26B1, CYP2C8, CYP2E1, CYP2S1, CYSTM1, CYTH3, CYYR1, DAAM2, DBI, DBNDD1, DBNDD2, DCC, DCLK3, DCLRE1B, DCPS, DCUN1D4, DDA1, DDAH2, DDIT4, DDN, DDR2, DDX3X, DDX50, DECR1, DENND1C, DENND2A, DENND4B, DENND5A, DENND5B, DEPDC7, DGKD, DHDH, DHRS3, DHX35, DICER1, DIPK2A, DIPK2B, DIRAS1, DLG4, DLGAP1, DMD, DMPK, DMXL2, DNA2, DNAAF1, DNAH17, DNAI4, DNAJA2, DNAJC16, DNAJC6, DNM1, DNM2, DNM3, DNPH1, DOC2A, DOCK10, DOCK6, DOCK9, DPF3, DPY19L2, DPYD, DPYSL3, DRC2, DRC5, DRD1, DRGX, DSN1, DST, DTX3, DTYMK, DUS1L, DUSP10, DUSP26, DXO, DYNC1H1, DYNC1I1, DYNC1LI1, DYNC2I2, DYNLT1, DYRK3, DZIP1L, E2F3, E2F4, EBF1, ECE1, ECHS1, ECI1, ECI2, EDIL3, EEIG2, EFCAB11, EFCAB14, EFEMP1, EFNA3, EFNB3, EFTUD2, EGLN1, EGR3, EHHADH, EHMT1, EIF2B5, ELAPOR1, ELAVL2, ELAVL4, ELMOD1, ELOVL1, ELOVL4, ELOVL6, ELP3, ENAH, ENC1, ENDOV, ENO2, ENOX2, ENPP1, ENPP2, ENTPD3, ENTPD5, ENTR1, EPB41L1, EPB41L4B, EPCIP, EPHA10, EPHA5, EPHB3, EPM2A, EPS8, ERBB3, ERCC1, ERCC5, ERF, ERFE, ERMN, ESAM, ETFA, ETFB, ETFRF1, ETV3, ETV4, EVI2A, EXPH5, EXT2, EXTL2, EZR, F8, FAAP100, FABP5, FABP7, FADS2, FAH, FAM107A, FAM110C, FAM110D, FAM13C, FAM168B, FAM177A1, FAM178B, FAM181A, FAM181B, FAM217B, FAM219A, FAM234B, FAM241B, FAM3C, FAM78B, FAN1, FANCE, FANCL, FAR1, FASTKD2, FAT3, FAXC, FBH1, FBXL16, FBXL2, FBXL7, FBXO5, FCHSD2, FEZ1, FGF9, FGGY, FHL5, FIG4, FKBP1B, FLOT2, FLT3, FMN1, FOXF2, FRAT1, FREM2, FREM3, FRYL, FSTL4, FTO, FUT8, G3BP1, GAB2, GABRA3, GABRA4, GABRB3, GABRD, GABRG2, GAL3ST1, GARS1, GART, GATM, GBA2, GCA, GCC2, GCN1, GCNA, GCNT4, GCSH, GDA, GDF7, GEM, GFM2, GFRA2, GGCT, GHRHR, GIMAP7, GINS2, GJB1, GJD2, GK, GLB1L2, GLMN, GLT8D1, GLTP, GMPS, GNA13, GNB5, GNL2, GNL3, GNPTG, GOLGA3, GOLGA7, GOLGA8A, GOLGB1, GOLM2, GOLPH3L, GOPC, GOT1, GPBP1L1, GPC4, GPCPD1, GPHN, GPI, GPKOW, GPLD1, GPM6A, GPR143, GPR19, GPR22, GPR37, GPR83, GPRASP2, GPX3, GRAMD1B, GRB14, GRHPR, GRIA1, GRIN2A, GRIN2B, GRK3, GRM5, GRM7, GRN, GSPT1, GSR, GTF2F1, GTF2IRD2, GTF2IRD2B, GTF3C3, GTF3C6, GTPBP1, GTPBP3, GTPBP6, GUCY1B1, GVQW3, GYPC, H2AC21, H2AC8, H2BC7, H3-3A, H3-3B, HAS1, HBA1, HDAC1, HDAC11, HDAC8, HEATR5A, HEATR5B, HEBP2, HECW1, HERC5, HES4, HES7, HEXD, HFM1, HGF, HGS, HHIP, HIGD1A, HIGD1B, HK1, HMBOX1, HMGCL, HNMT, HNRNPA1L3, HNRNPA2B1, HNRNPF, HNRNPUL1, HNRNPUL2, HOGA1, HOOK1, HOOK2, HRC, HSD17B12, HSPA14, HSPA4, HSPA4L, HSPB7, HSPB8, HSPBP1, HTR2C, HTR5A, HYCC1, HYOU1, ICA1, ICAM5, IDH3B, IDH3G, IFFO2, IFIH1, IFIT2, IGFBP2, IGFBPL1, IGSF3, IKBKB, IKZF2, IL17RB, IL17RD, IL33, IMP4, IMPACT, INA, ING3, INO80, INPP4A, INPP5F, INSM1, INTS12, INTS13, INTS4, IQCJ-SCHIP1, IQGAP1, IRS2, ITFG1, ITGA10, ITGA11, ITGB8, ITM2B, ITPRID2, JADE2, JAKMIP2, JAKMIP3, JPH1, JUND, KATNAL1, KATNB1, KCNAB2, KCNB1, KCNC4, KCND3, KCNH1, KCNH5, KCNJ10, KCNJ9, KCNMB3, KCNQ2, KCNQ3, KCNQ4, KCNQ5, KCNT2, KCNV1, KCTD11, KCTD15, KCTD9, KDSR, KHNYN, KIAA0513, KIAA0753, KIAA0930, KIAA1328, KIAA1549L, KIAA1958, KIF12, KIF13A, KIF13B, KIF26A, KIF3A, KIF3C, KIFAP3, KLC2, KLF12, KLF3, KLHDC9, KLHL12, KLHL17, KLHL20, KLHL4, KMT5B, KMT5C, KPTN, KRABD4, KXD1, L1CAM, L3MBTL4, LAMA2, LAMP5, LAMTOR5, LANCL2, LARP6, LARS1, LBR, LCP2, LETMD1, LGALS8, LGALSL, LHFPL6, LHPP, LIMCH1, LIME1, LIN52, LIX1, LLGL2, LMBRD1, LONRF2, LOXL3, LPAR1, LPCAT4, LPIN1, LPIN2, LRCH4, LRP11, LRP2, LRRC20, LRRC40, LRRC51, LRRC73, LRRC8B, LRRTM2, LSM11, LSM14A, LSM14B, LSM2, LSR, LTV1, LYPD5, LYPLA1, LYRM1, LYSMD2, MAEL, MAGI3, MALSU1, MAML1, MAML3, MAP2, MAP2K1, MAP2K2, MAP3K1, MAP3K20, MAP3K3, MAP3K9, MAP4K5, MAP6D1, MAP7, MAPDA, MAPK7, MAPK8IP2, MAPKAPK2, MAPKBP1, MAPRE1, MARCHF1, MARCHF5, MARCHF8, MARK1, MARS1, MATCAP1, MBNL1, MCAM, MCCC2, MCF2, MCM4, MCM9, MCTP1, MCUR1, MDH1B, MEAF6, MED10, MED12L, MED22, MEGF10, MEGF9, MEST, METTL6, MEX3C, MFNG, MIEF2, MINDY1, MKX, MMAA, MOAP1, MOB3B, MOBP, MOG, MOK, MON1B, MORC4, MPC1, MPC2, MPI, MPO, MPV17, MRC2, MRGPRF, MRPL11, MRPL35, MRPL47, MRPS10, MRPS25, MRPS5, MRPS6, MRPS9, MRS2, MSI1, MT3, MTARC1, MTFP1, MTMR14, MTMR3, MTMR4, MTPN, MTSS1, MUC1, MUC3A, MUC6, MVB12A, MVB12B, MXD3, MXRA8, MYADML2, MYBPH, MYCBP2, MYL12A, MYLK2, MYLK3, MYO15A, MYO1D, MYO1E, MYPOP, NAA16, NAA38, NAALADL2, NAB1, NADK2, NAGPA, NAGS, NANOS1, NAP1L2, NAPB, NAPG, NARS1, NAXE, NCK2, NCOA3, NCR3LG1, NDFIP1, NDOR1, NDRG1, NDRG3, NDRG4, NDST3, NDUFAF1, NDUFS1, NDUFV1, NEBL, NECAB1, NECAP2, NEDD1, NEDD4, NEFH, NEFL, NEK10, NENF, NETO1, NEURL1B, NFIA, NFIB, NFKBIL1, NFXL1, NHLH2, NHSL2, NIBAN3, NINJ2, NINL, NIPAL4, NKAIN2, NKPD1, NKRF, NLRC4, NLRX1, NMNAT2, NNT, NOAZFP, NOL6, NPC1, NPRL2, NPTN, NPY5R, NR1D2, NR1I3, NR2C2, NR2E1, NRDC, NRDE2, NRP2, NRXN1, NRXN3, NSF, NSG1, NSG2, NSMCE4A, NSMF, NT5DC3, NTNG1, NTSR2, NUCKS1, NUDCD3, NUDT3, NUDT4, NUFIP2, NUMBL, NUP50, NWD1, NXT1, NYAP1, OCA2, OCIAD1, OCLN, OGDHL, OGT, OLFM1, OLFM3, OLFM4, OLIG1, OPALIN, OPCML, ORAI3, ORC4, ORC6, OSTC, OVGP1, OXSM, P2RX5, P2RX6, P2RY14, P4HTM, PABPC1L2A, PACRGL, PACSIN2, PADI2, PAFAH1B1, PAGR1, PAIP2B, PAK6, PALMD, PARM1, PARP1, PAWR, PAX7, PAXBP1, PBRM1, PCBD2, PCDH18, PCDH8, PCDH9, PCDHB5, PCED1A, PCMT1, PCP4L1, PDE10A, PDE1B, PDE4DIP, PDE8A, PDGFC, PDK2, PEA15, PEPD, PEX16, PEX39, PFAS, PFKP, PGCKA1, PGGT1B, PGM2L1, PGR, PHACTR3, PHACTR4, PHF10, PHF11, PHF19, PHF2, PHF3, PHF6, PHLPP1, PHYH, PHYHIP, PI4KA, PIANP, PICALM, PICK1, PIGM, PIN1, PIP4K2A, PKD1L1, PKD2L1, PKN2, PKP4, PLAAT3, PLCH2, PLEKHA5, PLEKHB1, PLEKHG3, PLEKHH3, PLEKHJ1, PLEKHM3, PLK5, PLOD2, PLPP4, PLPPR5, PLRG1, PLXNA4, PLXNB1, PLXNB2, PLXNB3, PM20D2, PMM1, PNISR, PNKD, PNMA1, PNMA2, PNMA3, PNMA8A, PNMA8C, PNPLA6, PNRC2, POGLUT3, POLA2, POLD3, POLR1G, POLR2H, POLR3B, POLR3E, POLR3GL, POMGNT2, POPDC1, PORCN, POU3F1, PPFIA2, PPIF, PPM1E, PPM1J, PPM1L, PPM1M, PPP1CC, PPP2CA, PPP2CB, PPP2R1A, PPP3R1, PPP4R1, PPP4R3B, PPP5C, PPTC7, PPWD1, PQBP1, PRAG1, PRDX1, PRDX3, PREPL, PREX1, PRKAG1, PRKCI, PRKG2, PRMT2, PRNP, PROX1, PROX2, PRPF40A, PRPF6, PRPS2, PRR16, PRR3, PRRC2C, PRRG3, PRRT2, PRRX1, PRSS16, PRUNE1, PRX, PRXL2C, PSAT1, PSD2, PSEN1, PSMC4, PSMD9, PSME2, PSME4, PSMG2, PTCH2, PTCHD1, PTDSS1, PTER, PTGDR2, PTGFRN, PTH2R, PTPN3, PTPN4, PTPN5, PTRHD1, PWWP2A, PYCR2, PYDC1, QNG1, QSOX1, R3HCC1L, RAB18, RAB1A, RAB29, RAB2B, RAB3C, RAB43, RAB5A, RAB6D, RAB9B, RABGGTA, RABIF, RABL3, RALY, RANBP6, RAP1A, RAPGEF2, RAPGEF3, RAPGEF5, RAPGEFL1, RARS2, RASGRF1, RASGRP1, RASL10A, RASSF8, RBKS, RBM22, RBM24, RBM25, RBM26, RBP1, RBPJ, RCBTB1, RCBTB2, RDH12, RDH14, RDX, REEP1, REEP3, REEP5, RETREG1, REV1, RFFL, RFPL2, RGCC, RHEB, RHOG, RHOJ, RHOQ, RHOT1, RHOV, RIC3, RIDA, RIGI, RIMBP2, RIMS1, RIMS3, RMC1, RMP24, RNASE1, RND1, RNF123, RNF138, RNF175, RNF44, RNF5, RNFT2, RNH1, ROCK1, ROGDI, RORB, RPL13A, RPL19, RPL21, RPL29, RPL34, RPL36AL, RPL5, RPLP1, RPP25L, RPP40, RPS12, RPS20, RPS27A, RPS4X, RPS6, RPS6KA2, RPS6KA3, RPS6KB1, RPS6KC1, RRAS2, RREB1, RRM2B, RRS1, RSPH1, RSPH3, RTF1, RTKN, RTL1, RTL8C, RTN1, RTN3, RUNDC3A, RUNDC3B, RUSC1, RUSF1, RYK, S100A1, S100A4, S100A6, S100B, S100PBP, S1PR3, SAMD12, SAMD4A, SAP30BP, SAR1B, SARDH, SAT2, SAV1, SCAMP1, SCAMP2, SCAMP3, SCD, SCHIP1, SCN1A, SCN8A, SCOC, SCRN1, SDHA, SDHAF3, SDHC, SDK1, SDR16C5, SEC11C, SEC61A1, SECISBP2L, SELENOK, SELENOT, SEMA4D, SEMA7A, SENP3, SENP6, SEPTIN4, SEPTIN6, SERINC5, SERPINE2, SERPINI1, SERTAD3, SERTAD4, SFRP1, SFT2D2, SFXN1, SFXN4, SGCA, SGCB, SGIP1, SGK1, SGK2, SGPL1, SGPP2, SGSM1, SGSM3, SH2D5, SH3BGR, SH3BP4, SH3D19, SH3PXD2B, SHANK2, SHCBP1, SHISA7, SHISAL1, SHQ1, SHROOM4, SHTN1, SIK2, SIKE1, SIPA1, SIRPA, SIRT2, SIRT3, SIRT4, SIRT5, SKA2, SKIDA1, SKOR1, SLAIN1, SLBP, SLC12A2, SLC12A5, SLC13A3, SLC15A3, SLC16A2, SLC1A6, SLC20A2, SLC22A17, SLC25A1, SLC25A12, SLC25A13, SLC25A14, SLC25A19, SLC25A22, SLC25A36, SLC25A40, SLC25A46, SLC25A48, SLC25A53, SLC26A11, SLC26A8, SLC27A3, SLC2A13, SLC2A4RG, SLC30A1, SLC35A1, SLC35B3, SLC35D4, SLC35E2B, SLC35F6, SLC36A1, SLC38A1, SLC39A11, SLC39A12, SLC41A1, SLC43A3, SLC44A1, SLC44A5, SLC45A1, SLC4A10, SLC4A1AP, SLC5A9, SLC67A1, SLC6A13, SLC7A6, SLC7A8, SLC8B1, SLC9B2, SLC9D1, SLFN11, SLIT2, SLX4, SMAD5, SMARCC1, SMG1, SMG9, SMIM10, SMIM17, SMIM20, SMIM3, SMIM43, SMIM5, SMPD3, SMPDL3A, SMPDL3B, SMTN, SNAP91, SNTB1, SNX1, SNX10, SNX12, SNX7, SOHLH1, SOS2, SOWAHB, SOX11, SOX2, SOX21, SOX4, SOX5, SOX8, SP3, SP4, SPAG16, SPAG4, SPCS2, SPCS3, SPEG, SPHKAP, SPIN2B, SPOCK2, SPOCK3, SPOP, SPTSSA, SPTSSB, SRD5A3, SRGAP3, SRI, SRP9, SRRM4, SRSF10, SRSF12, SS18, SS18L1, SSNA1, ST18, ST6GALNAC5, ST8SIA1, ST8SIA3, STARD7, STAT4, STAT5B, STC1, STEAP2, STEEP1, STK10, STK16, STK38, STRIP2, STRN3, STX2, STX4, STX6, STXBP3, STXBP5L, SULT4A1, SUN2, SUOX, SUPV3L1, SUSD4, SV2A, SV2B, SWSAP1, SYF2, SYNGR1, SYNGR2, SYNGR3, SYNJ1, SYNJ2BP, SYT13, SYT16, SZRD1, TAC3, TACC3, TACO1, TACR2, TAF12, TAF4, TAF5L, TASOR, TASP1, TBC1D12, TBC1D20, TBC1D22A, TBC1D24, TBC1D30, TBC1D8B, TBX18, TCEA1, TCEA2, TCEAL3, TCEAL5, TCERG1L, TCTN2, TDO2, TDRKH, TEAD2, TECPR1, TEPSIN, TERF2IP, TES, TESPA1, TET2, TEX2, TFAP2E, TFAP4, TFR2, TGFB1I1, THAP6, THEM5, THRA, TIAL1, TIFA, TIMM29, TIMM9, TJP1, TK2, TMC7, TMCC3, TMED8, TMEM101, TMEM106B, TMEM109, TMEM131, TMEM132B, TMEM134, TMEM14A, TMEM14C, TMEM150C, TMEM163, TMEM169, TMEM184C, TMEM185A, TMEM185B, TMEM243, TMEM35A, TMEM42, TMEM44, TMEM63B, TMEM69, TMTC2, TMUB2, TMX3, TNKS2, TNS2, TNS3, TOB1, TOM1, TOM1L1, TOMM34, TOMM40, TP53I11, TP53INP1, TPBG, TPPP3, TRABD, TRAK1, TRAK2, TRDN, TRIM26, TRIM36, TRIM62, TRIM8, TRIP6, TRO, TSC2, TSEN15, TSEN34, TSHZ2, TSHZ3, TSPAN1, TSPAN12, TSPAN6, TSPAN7, TSPYL4, TSPYL5, TTC19, TTC5, TTC9, TTC9C, TTLL4, TTN, TTYH1, TUBB1, TUFM, TUSC1, TUSC3, TWF1, TWSG1, UBALD2, UBE2E1, UBE2J1, UBE2R2, UBE2T, UBFD1, UBL4A, UBXN10, UCK1, UGCG, UMAD1, UNC13A, UNC5D, UNC80, UPB1, UQCC1, URGCP, URI1, URM1, USP1, USP10, USP16, USP18, USP2, USP31, USP43, USP47, USP5, USP54, USPL1, UXT, VAMP1, VAMP4, VAMP5, VDAC1, VDAC3, VEGFB, VOPP1, VPS16, VPS33B, VPS37A, VPS50, VPS51, VSNL1, VTI1B, VWA1, VWA3A, WASHC2A, WBP1L, WDFY2, WDR12, WDR37, WDR47, WDR53, WDR59, WDR75, WDR88, WDR93, WEE1, WNT3, WNT7A, WNT8A, WSCD1, XKR8, XPC, XPOT, YBX1, YIF1A, YPEL4, YTHDC1, ZBTB33, ZBTB34, ZBTB45, ZBTB47, ZC3H10, ZC3H7A, ZCCHC14, ZDHHC21, ZDHHC7, ZEB2, ZFAND4, ZFP1, ZFP41, ZFP91, ZFR2, ZFX, ZFYVE27, ZHX1, ZIC3, ZIC5, ZMAT3, ZMAT4, ZMYM6, ZNF114, ZNF169, ZNF180, ZNF205, ZNF223, ZNF226, ZNF25, ZNF273, ZNF280B, ZNF296, ZNF3, ZNF30, ZNF300, ZNF32, ZNF326, ZNF331, ZNF350, ZNF37A, ZNF382, ZNF391, ZNF397, ZNF43, ZNF438, ZNF532, ZNF620, ZNF652, ZNF658, ZNF708, ZNF747, ZNF768, ZNF791, ZNF816, ZNF841, ZNF850, ZNF90, ZNRD2, ZRANB1, ZSCAN22, ZSCAN29, ZSWIM6, ZSWIM7, ZUP1, ZXDC, ZZZ3
Column: 41467_2025_64525_MOESM3_ESM.xlsx-Supplementary_Data_1-Unnamed_1

Genes (770): ABCA3, ABCA5, ABCC3, ABHD17A, ABHD17C, ABHD6, ABITRAM, ABRACL, ABRAXAS2, ABT1, ACACA, ACAN, ACIN1, ACYP1, ADA2, ADCY9, AHNAK2, AKAP9, ALDH18A1, ALDH1A1, ALDH1B1, ALKBH5, ALOXE3, AMN1, ANAPC1, ANKRD42, ANP32B, ANXA6, AP1S2, AP2A1, APLN, APOD, ARHGAP1, ARHGAP10, ARHGAP19, ARHGAP9, ARHGEF1, ARHGEF12, ARHGEF17, ARID4B, ARL6IP1, ARL6IP5, ARL8B, ARMC3, ARRDC1, ARSF, ARV1, ASCL1, ASPHD2, ATG2B, ATOX1, ATP1B3, ATP2A2, ATP2B3, ATP5F1B, ATP6V1A, ATRIP, ATRX, AUNIP, AZI2, B3GAT2, BAD, BANK1, BAZ1A, BBS10, BBX, BCAT1, BCKDHB, BCL7A, BCL7C, BCLAF3, BEX2, BEX3, BMAL1, BMERB1, BMP1, BPTF, BRD7, C14orf93, C15orf62, C17orf114, C1orf74, C5orf63, C8orf76, C9orf72, CADPS, CALHM1, CAPRIN1, CASK, CASP3, CBL, CBLN4, CCAR1, CCDC12, CCDC59, CCDC97, CCNB1, CCNO, CCT6A, CDC123, CDH26, CDK19, CDKL5, CDKN2B, CDYL2, CEBPZ, CELF4, CENPE, CEP152, CEP19, CEP89, CERK, CERS1, CFAP119, CFAP43, CHD4, CHD7, CHLSN, CHMP1A, CHMP4B, CHST9, CIAPIN1, CIDEA, CLCA4, CLDND1, CLMB, CLTC, CLUL1, CLVS1, CMTM5, CNKSR2, CNST, CNTNAP1, COA4, COG5, COL19A1, COL6A2, COL7A1, COPS9, COQ3, CORIN, CPM, CPNE1, CPSF3, CRY1, CS, CSPP1, CST3, CTDSP1, CTNNBL1, CUEDC1, CUL2, CYP26B1, CYRIB, CYYR1, DCPH1, DCUN1D4, DDAH2, DDRGK1, DDX50, DECR1, DEF8, DENND4B, DGKD, DHDH, DIMT1, DIPK2B, DIRAS1, DLGAP1, DMD, DNAI4, DNAJA3, DNAJC16, DNAJC6, DNM3, DNPH1, DPAGT1, DPF3, DPYSL3, DRC11, DRC8, DRD1, DSN1, DST, DTX3, DUS1L, DYNC1H1, DYNC1LI1, DYNLT1, E2F4, EBF1, ECE1, ECHS1, ECI1, ECM2, EDC4, EFCAB11, EFEMP1, EFTUD2, EGLN1, EIF2B5, ELOVL6, EPDR1, EPHA5, EPHB3, ERF, ESYT1, ETFA, ETFB, ETFRF1, ETV4, EXOC6B, F8, FAAP100, FABP5, FAM110D, FAM168B, FAM177A1, FAM181B, FAM199X, FAM219A, FAM234B, FAM3C, FAM43B, FANCL, FBXW9, FCHSD1, FGGY, FIG4, FKBP1B, FLOT2, FLT3, FOLH1, FRAT1, FRAT2, FREM2, FUT8, GABRA3, GABRG2, GAD1, GARS1, GART, GBA2, GCNA, GDF7, GFM2, GFRA2, GHITM, GIMAP7, GINS2, GJB1, GK, GLB1L2, GLT8D1, GMPR2, GNL2, GNL3, GNPTG, GOLGA3, GOLGB1, GOLPH3L, GON4L, GOPC, GOT1, GPBP1L1, GPKOW, GPM6A, GPR88, GPRASP2, GRB10, GRM5, GTF2B, GTF2IRD2B, GTF3C3, GTPBP1, GTPBP2, GTPBP3, GTPBP6, GUCY1B1, GYPC, H2AC8, H2BC7, H3-3B, HAT1, HDAC8, HEATR5B, HECW1, HES7, HFM1, HIGD1A, HMGCL, HNMT, HOOK2, HSPA4, HTR2C, HYOU1, IARS1, ICAM5, IDH3B, IFFO2, IGFBPL1, IKBKG, IL17RD, IL33, INPP4A, INPP5F, INTS13, INTS4, IRS2, ITGA11, JADE2, KAT6B, KCND3, KCNJ9, KCNQ3, KCNT2, KCTD9, KDM2A, KIAA0513, KIF13A, KIF3C, KLHL12, KLHL17, KLHL4, KMT5B, KRABD4, KTN1, KXD1, KYNU, L1CAM, L3MBTL1, L3MBTL4, LAMTOR5, LARS1, LGI2, LIMCH1, LIX1, LONRF2, LOXL1, LPIN2, LRRC58, LRSAM1, LSM11, LSR, LTAP1, LTV1, LYPLA1, MACF1, MAGI3, MAL, MALSU1, MAP2K1, MAP3K20, MAP7, MAPKAPK2, MARCHF5, MARS1, MAZ, MCCC2, MCF2, MDH2, ME1, MEAF6, MED12L, MEPCE, METAP2, METRN, METTL16, METTL8, MFSD12, MKRN2, MLH1, MMP25, MOAP1, MOB3B, MORC4, MOV10, MPC1, MPV17, MRPL3, MRPL46, MRPL9, MRPS5, MRPS9, MRS2, MTMR4, MUC1, MVB12A, MXD3, MXRA8, MYCBP2, MYL5, MYLK2, MYO15A, MYO15B, MZF1, NADK2, NAP1L2, NAPG, NARS1, NCK2, NCOA3, NDOR1, NDRG3, NDUFA10, NDUFV1, NECAP1, NECAP2, NEFL, NENF, NETO1, NFIA, NFIB, NFKBIL1, NHSL2, NIF3L1, NKRF, NLRX1, NNT, NR1D2, NR1I3, NRDC, NRDE2, NSD1, NSF, NSL1, NSMF, NSRP1, NTSR2, NUCKS1, NUP50, OGDHL, OGT, OPALIN, OPCML, OPRL1, ORAI3, ORC4, OXSM, P2RX5, PABPC1L2A, PAFAH1B1, PAGR1, PALMD, PAWR, PBRM1, PCBD2, PCCA, PCED1A, PCMT1, PCSK7, PDHA1, PDK2, PEA15, PEPD, PFKM, PFKP, PGAM1, PGBD5, PGGT1B, PHACTR3, PHACTR4, PHKA2, PHYH, PI4KA, PKD1, PLEKHA5, PLEKHB1, PLPP5, PLRG1, PLXNB3, PM20D2, PMM2, PNKD, PNMA1, PNMA3, PNMA8A, PNPLA6, POC1A, POGLUT1, POLR2B, POLR2H, POLR3E, POU5F2, PPFIBP1, PPM1J, PPM1L, PPP5C, PPTC7, PQBP1, PRDM4, PRDX3, PROX2, PRPF40A, PRPF6, PRPF8, PRPS2, PRRG3, PRRX1, PRSS16, PRUNE1, PRXL2C, PSMC4, PSME2, PSME4, PSMG2, PTCH2, PTCHD1, PTGER1, PTP4A2, PTPN3, PTPN4, PTRHD1, PYCR2, QSOX1, RAB18, RAB3C, RAB5A, RAB6D, RAB9B, RANBP6, RAPGEF5, RARS2, RASGRF1, RASL10A, RASL12, RBBP8, RBM26, RBM3, RBM5, RBPJ, RDH12, RDX, RETREG1, REV1, RFX7, RHEB, RHEBL1, RIDA, RIMBP2, RINT1, RMC1, RMND5A, RMP24, RNF123, RNF224, ROCK1, RPL13A, RPL21, RPL29, RPL34, RPL5, RPLP1, RPS20, RPS27A, RPS6, RPS6KA3, RPS6KB1, RPS6KC1, RRAS2, RUSC1, RYK, S100A1, S100B, SAP30BP, SAR1B, SCG3, SCN1A, SCN1B, SDHAF3, SDHC, SDR16C5, SEC16A, SEC62, SELENOT, SENP3, SEPTIN4, SEPTIN6, SGIP1, SGK2, SGPP2, SGSM3, SH3BGR, SHROOM4, SIAE, SIKE1, SIRPA, SIRT4, SIRT5, SKA2, SKOR1, SLBP, SLC13A3, SLC16A2, SLC17A9, SLC20A2, SLC25A12, SLC25A14, SLC25A19, SLC25A40, SLC25A46, SLC25A53, SLC2A4RG, SLC36A1, SLC4A10, SLC5A9, SLC6A13, SLC7A6, SLC8B1, SLC9B2, SLITRK2, SLTM, SMC5, SMG1, SMG9, SMIM10, SMIM20, SMIM38, SMTN, SNTB1, SNX10, SNX12, SNX14, SNX27, SOS2, SOX4, SOX8, SP4, SPACA9, SPAG16, SPAG4, SPATA31H1, SPCS2, SPEG, SPIN2B, SPON2, SPOP, SPTSSA, SPTSSB, SREK1IP1, SRI, SRP9, SS18, SS18L1, SSBP3, SSH1, ST8SIA1, STC1, STX6, SUOX, SWSAP1, SYF2, SYNGR1, SYNJ1, SYNJ2BP, SZRD1, TACC2, TACO1, TACR2, TAF15, TBC1D30, TBCB, TCEAL3, TCEAL5, TDO2, TDRKH, TEPSIN, THOC2, THOC7, TIMM9, TLN2, TMEFF2, TMEM106B, TMEM121B, TMEM134, TMEM14A, TMEM14C, TMEM163, TMEM169, TMEM243, TMEM35A, TMEM42, TMEM63B, TMEM69, TMEM97, TMLHE, TOLLIP, TOMM34, TP53INP1, TPPP3, TRABD, TRAPPC11, TRDN, TRO, TSC2, TSEN34, TSHZ3, TSPAN6, TTC9, TTF2, TTN, TTYH1, TUBA1B, TUSC1, TWF1, TWSG1, UBE2E1, UBE2T, UBE3B, UBL4A, UGCG, ULBP2, UMAD1, USP1, USP2, USP3, USPL1, VAMP1, VDAC1, VDAC2, VDAC3, VEGFB, VPS16, VPS18, VPS50, VPS51, VWA8, WDR37, WDR47, WDR53, WDR7, XIAP, YARS1, YTHDC1, ZBTB33, ZBTB34, ZBTB45, ZCCHC18, ZDBF2, ZEB2, ZFP1, ZFP41, ZFX, ZMAT3, ZMYM5, ZNF205, ZNF223, ZNF25, ZNF282, ZNF296, ZNF30, ZNF316, ZNF326, ZNF350, ZNF362, ZNF37A, ZNF439, ZNF462, ZNF658, ZNF688, ZNF747, ZNF750, ZNF814, ZNF841, ZNF875, ZNF90, ZRANB1, ZSWIM7, ZUP1, ZXDC
Column: 41467_2025_64525_MOESM3_ESM.xlsx-Supplementary_Data_2-Unnamed_1

Paper: PMC12559284 (part 1 of 2)
